Paper: PMC5934307
Source: Rummagene, which extracts columns of genes from supplementary tables. Genes are given as human symbols even where the study used another organism, and not in the table's order.

Column: NIHMS947218-supplement-3.xlsx-AA_Manual_DM_Merged_Cleaned-seletedGenesAsGliomaDriver
Caption: were distributed over 49 of the thirteen patient tumors and their derived model systems (**Supplementary Table 2**)
Genes (14): EGFR, MYCN, CDK6, MET, PDGFRA, RPS6, SMARCA4, CCND2, MYC, CDK4, FBXW7, MDM2, BAP1, TERT
